Paper: PMC9253728 (part 2 of 2)
Gene lists read by software from the paper's tables and supplementary files (Rummagene). Names were converted to human gene symbols, whatever the organism studied; row order is not kept.

Column: mmc4.xlsx-C-VS-L_A3SS_JCEC_significant_an-GeneID
Genes (331): AASDH ABHD11 ACAD10 ACADVL ACBD4 ACCS ACP2 ACSL4 ACTB ADAM15 AGRN AIRE ALMS1 ANAPC16 ANKHD1 ANKRD39 AP1G2 AP3M2 APLP1 APRT ARFIP2 ARHGAP27 ARHGEF39 ARID4B ARMCX6 ARPC1B ASCC2 ASS1 ATF6B ATG101 ATM ATP10D ATP5PF BAK1 BAZ2A BCAP31 BCKDK BRD1 BRD4 BUB1 C1orf167 CAPRIN2 CASC3 CATSPER2 CCDC138 CCDC57 CCDC66 CCT5 CD151 CD55 CDCA3 CEP55 CEP63 CEP70 CFL1 CHCHD2 CIZ1 CLSTN3 CLUH COPS6 CRIPT CS CSK CUL7 CUL9 CXorf38 CYC1 DCXR DDIT3 DDX1 DDX5 DERL3 DNAJB1 DNAJC10 DPAGT1 DPH7 EBP EEF1A1 EEF1B2 EIF1AD EIF4A1 EIF4B EIF4G1 EMSY ENOX2 ENTREP3 ERI3 EXOSC9 FAABTP FAM135A FAM156A FAM219B FASTKD4 FCGRT FLNA FLT3LG FLYWCH1 FOXN1 FUCA2 GALT GAPDH GCC2 GCDH GGT1 GLE1 GLMN GPSM2 HAUS4 HDAC4 HDGF HMG20B HNRNPH1 HOMER2 HSBP1L1 HSD17B4 HSPA13 HSPD1 HSPE1 HUWE1 INPPL1 JTB JUP KATNBL1 KIFC2 KLHL5 KMT5B KRT7 KRT8 LAMB1 LARP1 LETMD1 LRRC51 LRRFIP2 LUC7L3 MACIR MAGED2 MAN2A2 MBOAT1 MFSD11 MICAL1 MICALL2 MIIP MPHOSPH9 MRPL52 MRPS21 MSI2 MTR MTX1 MUS81 MYADM MYO19 NABP2 NAGK NAXE NCBP1 NCOA4 NDUFS6 NECAP1 NEDD4 NFX1 NKIRAS2 NLRP1 NPHP4 NR1H2 NR4A1 NRDC NSMF NSUN3 NTHL1 NUP214 NUP85 ORC6 PABPC1L PAM16 PANK4 PATZ1 PCNX3 PEA15 PGGHG PHB2 PHF12 PHF19 PHGDH PIGA PIGB PKD1 PKMYT1 PLAAT4 PLAUR PLPP5 PODXL POLD1 POLE POLR1C PPAN-P2RY11 PRC1 PRCC PRELID1 PRMT2 PRXL2B PSME2 PTMA RAB2B RACGAP1 RAD54L RALGAPB RBCK1 RBFOX2 RCN3 REV1 RHOQ RHPN1 RNF167 RNF181 RNF207 RNF6 RPL22L1 RPLP0 RPS19 RPS23 RUSC1 S100A13 SBNO1 SDCBP SEC13 SEC16A SEC22B SEMA4C SERPINE2 SETDB1 SF3B2 SHISA5 SLC25A45 SLC26A6 SLC29A2 SLC35A3 SLC46A1 SLC4A2 SLC52A2 SMARCA4 SMARCD2 SMC4 SMG1 SMOC1 SMUG1 SNX5 SPACA6 SPEG SPTAN1 SRM STAT2 STK11IP STXBP2 SUPT7L SURF1 SYMPK TAB3 TADA3 TAF1A TAF8 TBC1D13 TCEA2 TCIRG1 TCTN3 TECR TFR2 THADA THOC1 TIMM17B TK1 TKT TMEM107 TMEM214 TMEM216 TMEM259 TMEM267 TMEM41B TMSB10 TNIP1 TOE1 TPCN2 TRABD TRAM1 TRIM13 TRIM26 TRIM66 TRIML2 TRIO TRPT1 TTC23 TTC31 TUBGCP2 TXNRD2 UBAP2L UBB UBE2J2 UBL5 ULK3 UNC45A UQCR10 USP3 VAV2 VEGFB VEZT WDR27 WDR45 WHRN WRN WSB2 WWP2 YBX3 YWHAZ ZBTB48 ZFTRAF1 ZNF142 ZNF160 ZNF248 ZNF263 ZNF266 ZNF30 ZNF331 ZNF33B ZNF395 ZNF512 ZNF512B ZNF561 ZNF592 ZNF717 ZSCAN32 ZSCAN5A ZYX

Column: mmc4.xlsx-C-VS-L_A3SS_JCEC_significant_an-GeneSymbol
Genes (331): AASDH ABHD11 ACAD10 ACADVL ACBD4 ACCS ACP2 ACSL4 ACTB ADAM15 AGRN AIRE ALMS1 ANAPC16 ANKHD1 ANKRD39 AP1G2 AP3M2 APLP1 APRT ARFIP2 ARHGAP27 ARHGEF39 ARID4B ARMCX6 ARPC1B ASCC2 ASS1 ATF6B ATG101 ATM ATP10D ATP5PF BAK1 BAZ2A BCAP31 BCKDK BRD1 BRD4 BUB1 C1orf167 CAPRIN2 CASC3 CATSPER2 CCDC138 CCDC57 CCDC66 CCT5 CD151 CD55 CDCA3 CEP55 CEP63 CEP70 CFL1 CHCHD2 CIZ1 CLSTN3 CLUH COPS6 CRIPT CS CSK CUL7 CUL9 CXorf38 CYC1 DCXR DDIT3 DDX1 DDX5 DERL3 DNAJB1 DNAJC10 DPAGT1 DPH7 EBP EEF1A1 EEF1B2 EIF1AD EIF4A1 EIF4B EIF4G1 EMSY ENOX2 ENTREP3 ERI3 EXOSC9 FAABTP FAM135A FAM156A FAM219B FASTKD4 FCGRT FLNA FLT3LG FLYWCH1 FOXN1 FUCA2 GALT GAPDH GCC2 GCDH GGT1 GLE1 GLMN GPSM2 HAUS4 HDAC4 HDGF HMG20B HNRNPH1 HOMER2 HSBP1L1 HSD17B4 HSPA13 HSPD1 HSPE1 HUWE1 INPPL1 JTB JUP KATNBL1 KIFC2 KLHL5 KMT5B KRT7 KRT8 LAMB1 LARP1 LETMD1 LRRFIP2 LRTOMT LUC7L3 MACIR MAGED2 MAN2A2 MBOAT1 MFSD11 MICAL1 MICALL2 MIIP MPHOSPH9 MRPL52 MRPS21 MSI2 MTR MTX1 MUS81 MYADM MYO19 NABP2 NAGK NAXE NCBP1 NCOA4 NDUFS6 NECAP1 NEDD4 NFX1 NKIRAS2 NLRP1 NPHP4 NR1H2 NR4A1 NRDC NSMF NSUN3 NTHL1 NUP214 NUP85 ORC6 PABPC1L PAM16 PANK4 PATZ1 PCNX3 PEA15 PGGHG PHB2 PHF12 PHF19 PHGDH PIGA PIGB PKD1 PKMYT1 PLAAT4 PLAUR PLPP5 PODXL POLD1 POLE POLR1C PPAN-P2RY11 PRC1 PRCC PRELID1 PRMT2 PRXL2B PSME2 PTMA RAB2B RACGAP1 RAD54L RALGAPB RBCK1 RBFOX2 RCN3 REV1 RHOQ RHPN1 RNF167 RNF181 RNF207 RNF6 RPL22L1 RPLP0 RPS19 RPS23 RUSC1 S100A13 SBNO1 SDCBP SEC13 SEC16A SEC22B SEMA4C SERPINE2 SETDB1 SF3B2 SHISA5 SLC25A45 SLC26A6 SLC29A2 SLC35A3 SLC46A1 SLC4A2 SLC52A2 SMARCA4 SMARCD2 SMC4 SMG1 SMOC1 SMUG1 SNX5 SPACA6 SPEG SPTAN1 SRM STAT2 STK11IP STXBP2 SUPT7L SURF1 SYMPK TAB3 TADA3 TAF1A TAF8 TBC1D13 TCEA2 TCIRG1 TCTN3 TECR TFR2 THADA THOC1 TIMM17B TK1 TKT TMEM107 TMEM214 TMEM216 TMEM259 TMEM267 TMEM41B TMSB10 TNIP1 TOE1 TPCN2 TRABD TRAM1 TRIM13 TRIM26 TRIM66 TRIML2 TRIO TRPT1 TTC23 TTC31 TUBGCP2 TXNRD2 UBAP2L UBB UBE2J2 UBL5 ULK3 UNC45A UQCR10 USP3 VAV2 VEGFB VEZT WDR27 WDR45 WHRN WRN WSB2 WWP2 YBX3 YWHAZ ZBTB48 ZFTRAF1 ZNF142 ZNF160 ZNF248 ZNF263 ZNF266 ZNF30 ZNF331 ZNF33B ZNF395 ZNF512 ZNF512B ZNF561 ZNF592 ZNF717 ZSCAN32 ZSCAN5A ZYX

Column: mmc4.xlsx-C-VS-L_RI_JCEC_significant_anno-GeneID
Genes (348): ABCC3 ABTB1 ACAA1 ACADVL ACCS ACIN1 ACTB ADAMTSL4 ADGRB2 ALKBH6 ALOX15 ALPP ANAPC2 ANKLE2 ANKRD13D ANKZF1 ANO9 AP1G2 ARHGAP27 ARMCX6 ARSA ASPHD1 ASPSCR1 ATP2A2 ATP6AP2 AXIN1 B4GALNT1 BAP1 BRAT1 BRD1 BRD2 BRD9 C1orf159 C1orf174 C6orf136 CAMKK1 CARS1 CASP2 CCDC14 CCDC187 CCDC88A CCDC88B CCNC CCNDBP1 CCNK CCNL1 CCS CDCA3 CDCA7 CDK11A CDK16 CDK20 CDK5RAP3 CEP290 CEP63 CIZ1 CLK2 CLUH CNPY3 CNTRL CNTROB COG2 COMMD3 COMMD4 COPS6 COXFA4 CPAP CSNK1D CXXC1 CYB5A CYP3A5 DAXX DCXR DDX39A DDX39B DDX47 DECR2 DEK DERL3 DGCR8 DGKA DHX58 DNAJA4 DNAJC5 DPP3 DUS3L DXO E2F4 EIF2B1 EIF3B EIF4A1 EIF4G2 ELOB EMD ENKD1 ENTREP1 ERCC6L2 FAM76B FANCI FBXL15 FCGRT FDPS FDXR FLAD1 FMNL1 FXYD3 GABARAP GALE GALT GGA2 GGA3 GLA GLO1 GLS2 GMPPA GOLGA8B GPAA1 GPX4 GRB7 GRINA GRSF1 GTPBP2 GUK1 H3-3B HDLBP HENMT1 HERC4 HIRIP3 HM13 HMGN2 HNRNPA1 HNRNPH1 HSF4 IFT122 IFT88 IKBKB ILKAP IRAK1 KAT2A KAZN KNSTRN KRR1 KRT7 LIN37 LMF2 LRRC41 LRRC51 LUC7L3 LYPLA2 MAF1 MAP4K2 MAPK15 MAU2 MCRS1 MDN1 MIA3 MIB2 MIIP MROH6 MRPL52 MTMR2 MTO1 MUS81 MUTYH MYO15B MYSM1 MZF1 N4BP2L2 NAPRT NCAPH2 NCDN NCOR2 NDUFB10 NDUFS3 NECAP1 NELFCD NIT1 NKTR NLK NME3 NMNAT1 NOC2L NOC3L NOP56 NPAS2 NPC1 NPEPPS NPHP1 NR1H3 NR2C2 NT5DC2 NUP210 OBSCN OSGEP P3H1 PCSK4 PCYT2 PDCD2 PEX1 PGAP1 PHB2 PHGDH PHKA2 PI4KA PIGB PIP4P1 PKN3 PLA2G4B PLD2 PLEKHG4 PLOD3 PLRG1 PNKP POFUT2 POLL POLR1G POLR2F POLR3GL POR PPIE PPM1M PPP1R16A PQBP1 PRKAG2 PRMT1 PRMT5 PRRC2A PSMC3IP PTGR2 PTK2 RACGAP1 RBM10 RBM25 RBM39 RBM5 RCE1 RGS11 RHOF RICTOR RNASEH2A RNASEK RPL11 RPL12 RPL13 RPL23 RPL3 RPL30 RPL7A RPLP0 RPS11 RPS23 RPS24 RPS25 RPS27 RPS4X RUFY2 SEC13 SEC63 SELENBP1 SELENOO SEPTIN3 SERPINB6 SETD6 SETMAR SF3B1 SH3TC1 SHISA5 SLC2A4RG SLC3A2 SLC43A3 SLC75A1 SLCO4A1 SMARCC2 SMARCD1 SMCO4 SMG9 SNRNP25 SNX27 SPACA6 SPEG SRRM1 SRSF10 SSR2 ST6GALNAC4 STT3A STT3B STX10 SULT1A1 SUPT7L SYDE1 SYMPK TACO1 TAF1 TAF15 TAF1C TAFAZZIN TARS3 TBKBP1 TCEA2 TCERG1 TCF3 TCIRG1 TDP2 TECR TELO2 TEPSIN TFR2 TGFB1I1 THOC6 TIMCC TIMM10 TK1 TKFC TM7SF2 TMCO6 TMEM106C TMEM175 TMEM179B TMEM234 TMEM9 TRABD TRIM27 TRIM45 TRIP10 TRPT1 TSPYL2 TTC31 TUBA4A TXNRD2 U2AF1 U2AF1L4 UBL4A UCKL1 ULK3 USP3 USP47 VEPH1 VPS28 WSB2 XAB2 YBX3 YIPF3 YY1AP1 ZDHHC13 ZFAND2B ZNF511 ZNF638 ZNF76

Column: mmc4.xlsx-C-VS-L_RI_JCEC_significant_anno-GeneSymbol
Genes (347): ABCC3 ABTB1 ACAA1 ACADVL ACCS ACIN1 ACTB ADAMTSL4 ADGRB2 ALKBH6 ALOX15 ALPP ANAPC2 ANKLE2 ANKRD13D ANKZF1 ANO9 AP1G2 ARHGAP27 ARMCX6 ARSA ASPHD1 ASPSCR1 ATP2A2 ATP6AP2 AXIN1 B4GALNT1 BAP1 BRAT1 BRD1 BRD2 BRD9 C1orf159 C1orf174 C6orf136 CAMKK1 CARS1 CASP2 CCDC14 CCDC187 CCDC88A CCDC88B CCNC CCNDBP1 CCNK CCNL1 CCS CDCA3 CDCA7 CDK11A CDK16 CDK20 CDK5RAP3 CEP290 CEP63 CIZ1 CLK2 CLUH CNPY3 CNTRL CNTROB COG2 COMMD3 COMMD4 COPS6 COXFA4 CPAP CSNK1D CXXC1 CYB5A CYP3A5 DAXX DCXR DDX39A DDX39B DDX47 DECR2 DEK DERL3 DGCR8 DGKA DHX58 DNAJA4 DNAJC5 DPP3 DUS3L DXO E2F4 EIF2B1 EIF3B EIF4A1 EIF4G2 ELOB EMD ENKD1 ENTREP1 ERCC6L2 FAM76B FANCI FBXL15 FCGRT FDPS FDXR FLAD1 FMNL1 FXYD3 GABARAP GALE GALT GGA2 GGA3 GLA GLO1 GLS2 GMPPA GOLGA8B GPAA1 GPX4 GRB7 GRINA GRSF1 GTPBP2 GUK1 H3-3B HDLBP HENMT1 HERC4 HIRIP3 HM13 HMGN2 HNRNPA1 HNRNPH1 HSF4 IFT122 IFT88 IKBKB ILKAP IRAK1 KAT2A KAZN KNSTRN KRR1 KRT7 LIN37 LMF2 LRRC41 LRTOMT LUC7L3 LYPLA2 MAF1 MAP4K2 MAPK15 MAU2 MCRS1 MDN1 MIA3 MIB2 MIIP MROH6 MRPL52 MTMR2 MTO1 MUS81 MUTYH MYO15B MYSM1 MZF1 N4BP2L2 NAPRT NCAPH2 NCDN NCOR2 NDUFB10 NDUFS3 NECAP1 NELFCD NIT1 NKTR NLK NME3 NMNAT1 NOC2L NOC3L NOP56 NPAS2 NPC1 NPEPPS NPHP1 NR1H3 NR2C2 NT5DC2 NUP210 OBSCN OSGEP P3H1 PCSK4 PCYT2 PDCD2 PEX1 PGAP1 PHB2 PHGDH PHKA2 PI4KA PIGB PIP4P1 PKN3 PLA2G4B PLD2 PLEKHG4 PLOD3 PLRG1 PNKP POFUT2 POLL POLR1G POLR2F POLR3GL POR PPIE PPM1M PPP1R16A PQBP1 PRKAG2 PRMT1 PRMT5 PRRC2A PSMC3IP PTGR2 PTK2 RACGAP1 RBM10 RBM25 RBM39 RBM5 RCE1 RGS11 RHOF RICTOR RNASEH2A RNASEK RPL11 RPL12 RPL13 RPL23 RPL3 RPL30 RPL7A RPLP0 RPS11 RPS23 RPS24 RPS25 RPS27 RPS4X RUFY2 SEC13 SEC63 SELENBP1 SELENOO SEPTIN3 SERPINB6 SETD6 SETMAR SF3B1 SH3TC1 SHISA5 SLC2A4RG SLC3A2 SLC43A3 SLC75A1 SLCO4A1 SMARCC2 SMARCD1 SMCO4 SMG9 SNRNP25 SNX27 SPACA6 SPEG SRRM1 SRSF10 SSR2 ST6GALNAC4 STT3A STT3B STX10 SULT1A1 SUPT7L SYDE1 SYMPK TACO1 TAF1 TAF15 TAF1C TARS3 TBKBP1 TCEA2 TCERG1 TCF3 TCIRG1 TDP2 TECR TELO2 TEPSIN TFR2 TGFB1I1 THOC6 TIMCC TIMM10 TK1 TKFC TM7SF2 TMCO6 TMEM106C TMEM175 TMEM179B TMEM234 TMEM9 TRABD TRIM27 TRIM45 TRIP10 TRPT1 TSPYL2 TTC31 TUBA4A TXNRD2 U2AF1 U2AF1L4 UBL4A UCKL1 ULK3 USP3 USP47 VEPH1 VPS28 WSB2 XAB2 YBX3 YIPF3 YY1AP1 ZDHHC13 ZFAND2B ZNF511 ZNF638 ZNF76

Column: mmc4.xlsx-C-VS-L_MXE_JCEC_significant_ann-GeneID
Genes (278): ABHD11 ABRAXAS2 ADAR ADARB1 AIMP2 AKAP13 AKR1B1 ALKBH3 ANAPC13 ANAPC16 ANGEL2 ANKH ANKHD1-EIF4EBP3 ANO2 ANO6 ANXA11 ANXA2 ANXA7 AP2B1 AP3S2 APEX2 APTX ARHGAP4 ARMCX6 ARPC4-TTLL3 ASS1 ATP1B3 AVL9 BASP1 BCL7B BIVM-ERCC5 BNC2 BRD10 BTRC CACNA2D3 CAPRIN2 CARS2 CBFB CD46 CDC25C CDC42SE1 CDC42SE2 CDK4 CDKL3 CEP164 CHCHD2 CMC4 CMPK1 CNOT2 CNPY2 CNTRL COL4A4 COLGALT1 COPZ1 CSGALNACT1 CUL4A CUX1 DAG1 DCLRE1C DCTN2 DGKA DICER1 DMKN DNAH5 DNAJC10 DNM2 DPP8 DRAM2 DRC10 EFCAB13 EIF4G3 ELAVL1 EPB41L1 ERH ERVK3-1 EYA4 FBXL2 FBXW8 FTH1 GABRE GBA1 GCC2 GCDH GDA GDI2 GGA1 GNB1 GNS GPBP1 GPR176 GPSM2 GSTK1 GTF2I HBE1 HCFC2 HDAC7 HECW2 HERC4 HINT1 HMCES HYPK IFIT3 IGFN1 IL11RA IL17RB IL4R ILF3 IMPDH1 INPPL1 ITGB1 JTB JUP KANK1 KATNBL1 KAZALD1 KIF9 KXD1 LIAS LIFR LIN54 LOC112694756 LONP1 LRCH3 LUC7L3 LYRM1 MAP4K4 MATCAP2 MBOAT1 MESD METTL5 MICA MIX23 MOSPD1 MRNIP MRPL24 MRPL48 MRPL52 MRPL55 MRPS15 MRPS21 MSLN MTCH1 MTFR1L MYCBP MYL6 MYO19 NAP1L4 NAXE NBPF1 NBPF12 NBPF26 NCAPH2 NCK1 NDUFAF6 NDUFS8 NFATC1 NFIA NIBAN2 NIN NINL NIPA1 NISCH NPNT NSMCE2 NVL OSBP2 OSBPL3 PAQR5 PARP9 PDCD5 PEA15 PGAP2 PHF10 PIGO PIP4K2A PLA2G6 POLK POLL POLR1B PPIA PPIH PPIL2 PPT2 PSMD14 PSMG1 PTER PTPN12 RAB3GAP2 RABGAP1 RANBP10 RANGAP1 RAP1B RCBTB2 REX1BD RHOT1 RIMOC1 RNF185 RPL8 RPSA RUSC1 RUVBL1 RWDD3 SAMD9L SCAP SEC13 SETDB2 SETX SF3A2 SLC16A6 SLC22A15 SLC25A1 SLC25A53 SLC29A2 SLC37A3 SLC3A2 SLCO4A1 SMUG1 SNED1 SNRPE SOCS6 SPIN1 SPPL3 SRGAP2 ST3GAL1 ST3GAL4 STAT6 STEAP3 STXBP5 SUMO1 SUN1 SUPT6H TAF15 TAGLN2 TCF7L2 TFDP2 TFR2 TIA1 TIMM23 TMBIM6 TMEM14B TMEM248 TMX2 TNFAIP2 TNPO2 TPD52L2 TRIO TRUB1 TTC14 TUSC3 TXNRD2 TYK2 TYW3 UBA1 UBA52 UBAC2 UBE2J2 UBE2V1 UBE4A UROD USP13 USP8 USPL1 VAPB VASH1 VPS35L WDR19 WDR26 WDR27 XPO1 XRCC2 ZC3HC1 ZFX ZFYVE16 ZGRF1 ZNF133 ZNF33A ZNF33B ZNG1A

Column: mmc4.xlsx-C-VS-L_MXE_JCEC_significant_ann-GeneSymbol
Genes (277): ABHD11 ABRAXAS2 ADAR ADARB1 AIMP2 AKAP13 AKR1B1 ALKBH3 ANAPC13 ANAPC16 ANGEL2 ANKH ANKHD1-EIF4EBP3 ANO2 ANO6 ANXA11 ANXA2 ANXA7 AP2B1 AP3S2 APEX2 APTX ARHGAP4 ARMCX6 ARPC4-TTLL3 ASS1 ATP1B3 AVL9 BASP1 BCL7B BIVM-ERCC5 BNC2 BRD10 BTRC CACNA2D3 CAPRIN2 CARS2 CBFB CD46 CDC25C CDC42SE1 CDC42SE2 CDK4 CDKL3 CEP164 CHCHD2 CMC4 CMPK1 CNOT2 CNPY2 CNTRL COL4A4 COLGALT1 COPZ1 CSGALNACT1 CUL4A CUX1 DAG1 DCLRE1C DCTN2 DGKA DICER1 DMKN DNAH5 DNAJC10 DNM2 DPP8 DRAM2 DRC10 EFCAB13 EIF4G3 ELAVL1 EPB41L1 ERH ERVK3-1 EYA4 FBXL2 FBXW8 FTH1 GABRE GBA1 GCC2 GCDH GDA GDI2 GGA1 GNB1 GNS GPBP1 GPR176 GPSM2 GSTK1 GTF2I HBE1 HCFC2 HDAC7 HECW2 HERC4 HINT1 HMCES HYPK IFIT3 IGFN1 IL11RA IL17RB IL4R ILF3 IMPDH1 INPPL1 ITGB1 JTB JUP KANK1 KATNBL1 KAZALD1 KIF9 KXD1 LIAS LIFR LIN54 LONP1 LRCH3 LUC7L3 LYRM1 MAP4K4 MATCAP2 MBOAT1 MESD METTL5 MICA MIX23 MOSPD1 MRNIP MRPL24 MRPL48 MRPL52 MRPL55 MRPS15 MRPS21 MSLN MTCH1 MTFR1L MYCBP MYL6 MYO19 NAP1L4 NAXE NBPF1 NBPF12 NBPF26 NCAPH2 NCK1 NDUFAF6 NDUFS8 NFATC1 NFIA NIBAN2 NIN NINL NIPA1 NISCH NPNT NSMCE2 NVL OSBP2 OSBPL3 PAQR5 PARP9 PDCD5 PEA15 PGAP2 PHF10 PIGO PIP4K2A PLA2G6 POLK POLL POLR1B PPIA PPIH PPIL2 PPT2 PSMD14 PSMG1 PTER PTPN12 RAB3GAP2 RABGAP1 RANBP10 RANGAP1 RAP1B RCBTB2 REX1BD RHOT1 RIMOC1 RNF185 RPL8 RPSA RUSC1 RUVBL1 RWDD3 SAMD9L SCAP SEC13 SETDB2 SETX SF3A2 SLC16A6 SLC22A15 SLC25A1 SLC25A53 SLC29A2 SLC37A3 SLC3A2 SLCO4A1 SMUG1 SNED1 SNRPE SOCS6 SPIN1 SPPL3 SRGAP2 ST3GAL1 ST3GAL4 STAT6 STEAP3 STXBP5 SUMO1 SUN1 SUPT6H TAF15 TAGLN2 TCF7L2 TFDP2 TFR2 TIA1 TIMM23 TMBIM6 TMEM14B TMEM248 TMX2 TNFAIP2 TNPO2 TPD52L2 TRIO TRUB1 TTC14 TUSC3 TXNRD2 TYK2 TYW3 UBA1 UBA52 UBAC2 UBE2J2 UBE2V1 UBE4A UROD USP13 USP8 USPL1 VAPB VASH1 VPS35L WDR19 WDR26 WDR27 XPO1 XRCC2 ZC3HC1 ZFX ZFYVE16 ZGRF1 ZNF133 ZNF33A ZNF33B ZNG1A

Column: mmc4.xlsx-C-VS-L_A5SS_JCEC_significant_an-GeneID
Genes (220): ACAA1 ACIN1 ACTB AKTIP ALG10B ALG11 ANAPC13 ANAPC15 ANKRA2 ANKRD28 ANKRD42 ANO4 ANPEP AP1G2 AP2B1 AP3M1 APOOL APTX ARB2A ARHGAP27 ARMCX5-GPRASP2 ASPHD1 ATP6V0B BKGD BPNT1 BRD9 BUD23 C1orf35 C1orf53 CAMK1D CCAR2 CCDC138 CD46 CD63 CDK20 CEP128 CEP72 CHEK2 CHMP2A CIZ1 CLPTM1L CMC4 CNNM4 COL4A3 COPS6 COPS7A COX17 COX7B2 CPLANE1 DERL2 DHX32 DPH7 EIF2S3 EIF6 ELOVL1 ENO3 ERGIC3 ERH FAM81A FBXO38 FBXW8 FCF1 FLNA FUBP1 GALE GALT GGA1 GGA2 GMPPA GOLGA6L9 GPATCH4 HEATR6 HINT1 HIRIP3 HLCS HNRNPH1 HNRNPU ICE1 IFT25 IL32 IRF3 ITGAD ITPR3 ITSN2 JTB KAT2A KDM2B KDM4A KIFC3 KREMEN2 KXD1 LSM6 LSM7 LTAP1 MAPK11 MAPK12 MIA3 MLKL MLLT10 MNMIP1 MROH1 MRPL48 MRPL52 MRPS16 MTERF1 MYL6 NAPA NCAPG NCEH1 NEBL NIT1 NME6 NOD1 NPHP3 NUF2 NVL PAGE1 PARD3 PARN PCNA PDE10A PET100 PGAP2 PHKA2 PIGG PLAU PLEC PLPP5 PLXNA3 PLXNB1 PMS2 PNKP POLL POLR1G POLR2I PORCN PPIA PQBP1 PRRC2A PRRG1 PSMG1 PTPA QARS1 QPCTL RAB34 RAD1 RANGAP1 RASGRF1 RIMOC1 RMND5B RNF14 RNF146 RNF185 ROM1 RPL3 RPL7A RPL8 RPLP0 RRAGB SAR1A SCRN3 SET SETD5 SETDB1 SH3GLB2 SIPA1 SLC22A15 SLC26A6 SLC7A5 SMCHD1 SMIM15 SMIM19 SMUG1 SNX11 SNX17 SPCS1 SPHK2 SPTAN1 SRSF1 SSR2 STARD4 STK11IP SWT1 TAFAZZIN TATDN1 TENT2 TFR2 THOC3 THOC6 TIMM23 TIMM44 TIMM50 TIMMDC1 TMA16 TMBIM6 TMEM230 TMEM256 TMEM69 TNK2 TP53I13 TRIM11 TRMT1 TRPV1 TRRAP TTC9C VAV2 VIRMA VPS13B VRK2 WARS2 YBX3 ZBED6 ZCCHC7 ZDHHC4 ZNF180 ZNF202 ZNF232 ZNF311 ZNF341 ZYX

Column: mmc4.xlsx-C-VS-L_A5SS_JCEC_significant_an-GeneSymbol
Genes (219): ACAA1 ACIN1 ACTB AKTIP ALG10B ALG11 ANAPC13 ANAPC15 ANKRA2 ANKRD28 ANKRD42 ANO4 ANPEP AP1G2 AP2B1 AP3M1 APOOL APTX ARB2A ARHGAP27 ARMCX5-GPRASP2 ASPHD1 ATP6V0B BKGD BPNT1 BRD9 BUD23 C1orf35 C1orf53 CAMK1D CCAR2 CCDC138 CD46 CD63 CDK20 CEP128 CEP72 CHEK2 CHMP2A CIZ1 CLPTM1L CMC4 CNNM4 COL4A3 COPS6 COPS7A COX17 COX7B2 CPLANE1 DERL2 DHX32 DPH7 EIF2S3 EIF6 ELOVL1 ENO3 ERGIC3 ERH FAM81A FBXO38 FBXW8 FCF1 FLNA FUBP1 GALE GALT GGA1 GGA2 GMPPA GOLGA6L9 GPATCH4 HEATR6 HINT1 HIRIP3 HLCS HNRNPH1 HNRNPU ICE1 IFT25 IL32 IRF3 ITGAD ITPR3 ITSN2 JTB KAT2A KDM2B KDM4A KIFC3 KREMEN2 KXD1 LSM6 LSM7 LTAP1 MAPK11 MAPK12 MIA3 MLKL MLLT10 MNMIP1 MROH1 MRPL48 MRPL52 MRPS16 MTERF1 MYL6 NAPA NCAPG NCEH1 NEBL NIT1 NME6 NOD1 NPHP3 NUF2 NVL PAGE1 PARD3 PARN PCNA PDE10A PET100 PGAP2 PHKA2 PIGG PLAU PLEC PLPP5 PLXNA3 PLXNB1 PMS2 PNKP POLL POLR1G POLR2I PORCN PPIA PQBP1 PRRC2A PRRG1 PSMG1 PTPA QARS1 QPCTL RAB34 RAD1 RANGAP1 RASGRF1 RIMOC1 RMND5B RNF14 RNF146 RNF185 ROM1 RPL3 RPL7A RPL8 RPLP0 RRAGB SAR1A SCRN3 SET SETD5 SETDB1 SH3GLB2 SIPA1 SLC22A15 SLC26A6 SLC7A5 SMCHD1 SMIM15 SMIM19 SMUG1 SNX11 SNX17 SPCS1 SPHK2 SPTAN1 SRSF1 SSR2 STARD4 STK11IP SWT1 TATDN1 TENT2 TFR2 THOC3 THOC6 TIMM23 TIMM44 TIMM50 TIMMDC1 TMA16 TMBIM6 TMEM230 TMEM256 TMEM69 TNK2 TP53I13 TRIM11 TRMT1 TRPV1 TRRAP TTC9C VAV2 VIRMA VPS13B VRK2 WARS2 YBX3 ZBED6 ZCCHC7 ZDHHC4 ZNF180 ZNF202 ZNF232 ZNF311 ZNF341 ZYX

Column: mmc3.xlsx-Sheet1-Gene_name
Caption: In addition, we identified 27 core histone Kla sites, including eight previously unknown sites (**Table S2**)  Table S2. The 27 lactylated sites identified in core histones, related to Figure 1
Genes (16): FUT1 H2AJ H2AX H2AZ1 H2BC1 H2BC12L H2BC13 H2BC15 H2BC18 H2BC21 H2BC5 H2BC9 H3-3A H3-4 H3-7 MACROH2A1
